Source: Rummagene, which extracts columns of genes from supplementary tables. Genes are given as human symbols even where the study used another organism, and not in the table's order.

Genes (8): IL6, MMP9, CCL2, MMP13, TNFSF11, IL10, CX3CR1, IL4
Column: main.nxml--Marker
Caption: inflammation. Evidence shows a correlation between macrophage-derived effector molecules and tissue destruction during periodontitis (**Table 1**)  Characteristics of macrophage-derived biomarkers in periodontitisIFN-γIL-6IL-4IL-10RANKLTNF-αMMP-9MMP-13CCL2CX3CR1TGF-βCystatin C

Paper: PMC9630779
